Source: Rummagene, which extracts columns of genes from supplementary tables. Genes are given as human symbols even where the study used another organism, and not in the table's order.

Genes (1747): KLK6, AQP1, SLC7A2, RUNX1, SEMA3D, TTK, IVNS1ABP, ATG9B, FLG2, SEMA5A, LOC107983987, AREG, DUSP4, FETUB, FAT3, IL10, LTBP2, MMP23B, PID1, CDKN3, IL32, HSPA6, PRSS22, BRCA1, RNF19B, XYLT1, CD2, DLX5, TMEM204, SOX18, UPP1, MMP3, CCL17, PMEPA1, GADD45G, CCL22, MXRA8, CTSS, MSX1, HLA-DRB5, TGFB3, AKAP12, PXDNL, PTN, SPRR1A, SAA2, CCN1, CNIH3, TMEM40, KCNN3, ASPM, HGF, H1-2, MT1H, FAM3B, LYPD3, CHN1, GPNMB, SERPINF1, INCENP, BGN, CST6, CCNA2, LRRN3, SLC6A15, ASCL1, CDCA3, TMPRSS2, LGALS3, CTHRC1, MYRIP, TNF, FOXB1, KANK3, OSGIN1, KPLCE, CXCL6, ARHGAP29, LAMC2, RNF222, XRCC2, PRKG1, OLAH, HLA-DPA1, CORO2B, DBF4, BPGM, PROX1, ADIRF, CD48, MARCO, LCE3E, FTH1, LRRC15, KRT15, CCN2, SPINK6, H4C8, MT1A, PROM1, SERPINB13, VWF, HSD11B1, GAS2L3, LTB, GATA2, DEFB1, LRP1, RAB11FIP1, PAPSS2, PDE2A, ERG, COX7A1, H1-1, PNMA5, PLCXD1, CCNE2, CENPF, VMO1, PPP1R3C, APOLD1, MFAP2, CREM, MACC1, CENPE, CRNN, ZNF365, BCL6B, KRT76, COXFA4L2, PDGFD, SLPI, TGM3, LYZ, GPR17, SIGLEC15, PLPP2, C1S, KRTAP9-4, ASF1B, ARHGAP11A, MGP, NUSAP1, CRYAB, LMO7, CALB2, PDGFB, NTRK2, DSP, ABL2, GALR1, KCTD16, STC2, KRT6A, SACK1A, ADRA2A, SLC13A4, VEGFD, SHANK3, NR2F1, SPDL1, SDCBP2, PLOD2, FLT4, WFDC1, LRRC10B, NRN1, SOD2, EGFL6, PLVAP, CSTB, CSF3, IRX1, SPON1, COL11A1, ATF3, SULT1B1, LIFR, COL4A2, GRP, RASGRP3, KLRC1, DIAPH3, MYLK, ANKRD22, DSG1, SPNS2, HCST, TRAF1, SSPN, DLK1, APLN, NEFH, SERPING1, CD79A, EEF1A2, SLA, PIF1, HAP1, CD69, SPON2, TROAP, FLI1, AEBP1, CYYR1, KRT23, ADAMTS1, GADD45B, GASK1B, ISG20, LAMB3, OMD, CXCL1, SLC13A5, AKR1C2, TPM1, FOXM1, TMEM45B, CCDC91, GMNN, OVOL1, MCM4, CALML3, MMP9, GPR183, CALCB, H1-3, H4C3, AQP9, SESN3, HLA-DMA, CA9, ALOX15B, FDCSP, RSPO3, RGCC, H2AC6, MUCL1, MOB3B, MAP1B, SLC16A9, DEPP1, THEM5, HPCAL4, BAMBI, ASS1, ETNPPL, SLC14A1, IGF1, SPINK7, NEFM, CA2, MYOC, ICAM1, HS3ST1, TMEM45A, FABP4, HOXB2, ELOVL7, KLRC2, ACTG2, ALKAL1, HECW2, POSTN, PDGFA, VEGFC, IL36RN, COL10A1, BCL2A1, COL12A1, LCE2D, FMO2, RNASE1, HAS2, TGM2, GPIHBP1, IRAG2, CDT1, BTNL9, CD24, DHRS3, COL4A1, BMP7, MS4A7, GDF15, NIBAN2, GALNT9, PCDH11X, NEURL1B, STATH, CPE, SLC6A14, COL5A3, GFRA3, CLDN11, GLS, FLT1, TNXB, TUBB2B, KRT80, EGR2, CCL2, GPR65, SYT1, RGS1, LMTK3, DCBLD2, ALOX12B, NCCRP1, TGM1, TMPO, HLA-DRB1, GGT5, CTSK, CCNA1, CILP, CLEC3B, ADAMTS5, ADGRF4, HAS1, KCTD12, METRNL, MT1M, CCRL2, MAB21L4, VNN2, CDH5, NR2F2, KNSTRN, LSP1, FEN1, IL20, MGAT4C, WIF1, BARX1, FMOD, EVPL, GPRC5A, EPHX3, CCL21, CNFN, DPT, MMP12, SLC2A12, TUBA1B, ASPN, KRT81, PCNA, IL38, FAM3D, PNOC, RHCG, TNNT1, IFIT3, CRTAC1, ANKRD37, HMMR, SERPINB11, CLNK, DEGS2, UCHL1, CCL5, MYBL2, IFIT1, SCARF1, KCNC2, KIFC1, MEGF10, FGD2, CD74, ANLN, FAM20A, SPESP1, IGFBP5, OAS1, MMP10, MAP2, FGF5, FBLN2, RAB3B, SPTSSB, IQGAP2, RASGEF1B, B3GALT5, HSPG2, GSDMA, CREG2, SOX10, UBE2S, FXYD1, CASQ2, TCEAL2, CDC45, TMEM158, PLAC8, LCMT1, FBXO32, PMCH, MXRA5, COL1A2, MUC1, GCHFR, CD86, C11orf96, SPINK8, SAA1, HAPLN1, ARHGAP22, CLTB, MAD2L1, SDR9C7, ADAMTS6, S100P, JCAD, KIF11, ESAM, LBH, KIF15, ACKR4, DHRS9, APLNR, S100A1, THSD7A, BUB1, TFPI, COLEC10, PCP4, NLRP10, PDGFRB, HEY1, CD244, GCLM, ZNF521, AURKB, SOCS3, SLC5A1, MMP11, PCDH12, KRT2, COL6A5, CKAP2, FNDC1, ZWINT, NECTIN4, FN1, PTTG1, TBX3, NBL1, KCNE4, NID1, TCHH, PORCN, SPRR2A, SMC2, SEMA3C, COL2A1, C1QL1, MCF2L, C6orf15, MFAP5, SLURP1, CD3G, RNASE6, TMEM86A, CYP1A1, GPC3, C3, SLC2A2, TGFBR3, PDGFRA, KCNMA1, DCN, ZNF117, TUBB2A, HLA-B, NEXN, C5orf46, APOBEC3A, PTPRC, PNLIPRP3, ITGA1, TYMS, SGO1, RTTN, TAGAP, CALML5, GRHL1, KCNK5, STMN2, IL1B, ENPP1, FLRT2, SPRR5, GRPEL2, SPHK1, TXNRD1, GLRX, EDN1, COL5A2, PIGR, CLGN, IGFBP7, DCSTAMP, RELN, RBP4, ADAM8, FOXD3, ITGB2, OGN, ACP4, DLGAP5, CORIN, RAD51AP1, AOC3, TSPAN2, KCNJ8, PTPRB, MAP3K7CL, GALNT5, RARRES2, P2RY14, KIF20B, CYTIP, EDIL3, H1-4, HES5, CEACAM6, EFNB2, PKIB, ANPEP, HBA2, CRABP1, PDGFRL, LCE6A, TAC1, GINS2, EBF1, CD79B, INSR, FAP, RGS18, IL10RA, SPRR3, MUC21, SFRP4, H2AC12, KCNJ15, CPXM2, FBXO5, KPRP, CSGALNACT1, KRT16, NCAPG, DEFB4A, ICAM4, DIRAS3, AXL, TMPRSS11E, H1-5, G0S2, CCL4L2, PTGDS, SDR16C5, LPXN, PRRX1, DEPDC1, KLK10, P2RY6, TGFA, CLMP, MX1, PTHLH, CYTL1, MIA, SH3KBP1, GLDN, FOXC2, AQP3, TMEM92, KLF2, BPIFB4, CCDC18, AKR1B1, FCGR2A, ELN, MMP28, HHEX, ADAMTS4, FGL2, ALKAL2, NUPR1, FMO3, CCL20, GCLC, KLK8, SLC38A5, THBS1, MCM7, NKAIN4, TENT5B, MRGPRX3, SHISA2, CDCA2, MYH11, TCF4, SH3BGRL2, UPK2, HJURP, CFH, CNTNAP2, SPI1, PDLIM3, NOS2, TREM1, CTSB, MMP8, CPXM1, TM4SF1, LUM, GJB6, INHBB, SHCBP1, RFC3, FILIP1L, FAM111B, APOC1, CENPK, PARD6B, SCUBE3, DSC2, ATP12A, DACH1, BMP2, IFIT2, EDNRB, TAGLN, RDH12, TMPRSS11A, STAB1, NDC80, MND1, CCL26, TMEM233, CYP1B1, SOX9, KYNU, FAM107A, APOE, SNCA, COL1A1, IL33R, SDS, LAMA3, KIF18A, NEBL, TTC9, FBLN5, PSORS1C2, HAL, IGSF6, CLEC2B, CD8A, DUSP2, LY6D, PLCXD3, GUCY1B1, ITGA6, MSH6, CSF2, ARSI, MYO16, MT2A, CKAP2L, HOXD8, KLRD1, FNDC3B, EXPH5, CXCL3, DGKI, ADGRF1, LCE3D, FABP5, LGALS7, HPN, SERPINE1, DHFR, CXCL14, SAA4, ALPK2, RGS4, ARHGAP6, SACK1D, ATP6V0D2, RCN3, PRC1, IVL, TNFAIP6, ABCA1, STX11, ANXA1, ALDH3A1, STAP1, ALDH1A3, ITGA8, CDKN1C, MAB21L2, PDK4, SPRR2G, KRTAP1-5, NOSTRIN, MMP1, HLA-DQB1, CKS2, NALF1, ADRA1D, BRCA2, MCF2, SULF1, ADAMTS2, HSPB6, PCDH9, TYMP, PLA2G4D, PLA2G7, OLR1, EPPK1, HLA-DRA, CAMK2N1, HIGD1B, FABP3, FAM43A, HKDC1, TCN1, DSEL, SAMD9, ABCG2, CCN5, TIMP3, KRT19, ECT2, IL23A, COMP, LMOD1, TCIM, CLDN19, ETS1, SLITRK4, PLA2G4E, ATOSA, GPR132, HELLS, ACVR1C, KLK12, ACP5, KIF4A, CFAP97D1, PBK, TMEM213, PSRC1, EMILIN1, SVEP1, NPR3, SMIM22, CD300E, COL3A1, DCT, ANKRD28, ANKRD35, FILIP1, KRT6B, NPPC, DAPL1, TP53AIP1, CLEC11A, PLAC9, IGFL3, AP1S2, ITPKA, PLPP3, ROBO4, PSG4, LY6G6C, VSIG10L, PRSS35, CLIC3, GTSE1, SIGLEC10, DIPK2B, MRC1, CEACAM5, BICC1, SOX17, LYNX1-SLURP2, IRF1, KIF23, ACKR3, RAB27B, ACP7, FCN3, GABRB2, GALNT15, CAPNS2, GPX2, SORBS2, GPM6B, CYP2C18, HMGA2, GLUL, ADGRG1, ADH7, GALNT6, SDC2, NKX6-2, ZNF385D, SLURP2, PGLYRP4, VCAN, EPSTI1, SRRD, FOXS1, EVA1A, ZNF331, MCM6, KRT75, CRABP2, CLDN4, FGF7, DDIT4, LGR5, PRR11, NOTCH4, CTSV, LMO4, KLHDC8A, CAVIN2, ELF3, CYP4F22, HEPHL1, RAMP2, CCND1, RND1, RRAD, KRT7, SERPINB3, CRYGS, INPP4B, MMP19, TACSTD2, C7, CD200, CDCA5, NDRG4, STMN4, CFAP58, ACE, COL6A2, CDC20, CRCT1, MMP13, FBLN1, S100A12, GNLY, ATP1B1, CYP7B1, KPNA2, CAMP, PLAT, SLC4A4, COL5A1, WFDC5, CCDC102B, PTGFR, CLSPN, TNFAIP2, THBS4, CR2, KREMEN2, ELF5, KRT1, NRXN1, DDIT4L, ADAM12, SPAG5, RAET1L, NUF2, CITED4, GAL, SH2D1B, IL24, ALDH1A2, NHERF2, SGK1, GBP6, NRG1, RORB, LDB2, HEG1, STEAP4, TBX2, PLP1, CXCL11, CX3CR1, HES2, SPANXN5, COXFA4L3, KLK11, HSPA1B, GLIS3, EHF, PTP4A3, MAF, SBSN, SERPINE2, HMCN1, FCER1G, CDC25B, IGFBP6, C1QTNF3, DLL4, LYPD5, LGALSL, ZEB2, SLC7A5, ID2, DEPDC1B, SLC26A9, CRTAM, ALDH3B2, HSPB8, GREM1, CLDN1, SERPINB9, CKB, S100A7A, CHL1, DKK2, PECAM1, KLF9, IL6, TNC, ENG, CDSN, GDA, EPHB1, MECOM, TSC22D3, EFHD1, LY6H, VTCN1, A2M, HOPX, LYPD2, CD7, MAMDC2, PCDH1, MX2, HLA-DMB, COL22A1, HOXD1, IL18, ENPP2, SERPINB7, ICOS, CD14, TFPI2, BEX1, TIE1, SLC2A1, LEMD1, TGFBI, BPIFC, MOXD1, SMOC2, NCF2, EGR4, GPX3, PPL, ANO1, RHOH, MZB1, EGR3, DAB2, SLC39A8, KRT78, CCK, NEFL, NUAK1, SNCAIP, SOSTDC1, CCR6, FYB1, ITM2A, GPR15LG, CYP24A1, CXCL5, AKR1C1, AKR1B10, PPIF, CTXN3, PIM1, LOXL1, TGFBR2, TMEM255B, PPP1R14A, ZEB1, CXCL17, NCAPD2, SEC14L2, MAL2, RNASE7, RAB31, PRSS37, CRYBA2, CENPW, SAMD9L, DNASE1L3, SLC7A11, KCNH1, EREG, CTSH, TAGLN3, IRF8, LGR6, HCAR2, NID2, HCAR3, CLDN7, IL33, KNL1, PLXND1, STC1, DMKN, S100A7, KDR, SFRP1, EPS8L1, MT3, IGFBP3, LIPH, CDKN2B, MAFF, GREM2, F2RL3, SLC16A3, MS4A2, SFTA2, APOD, CCR1, MSX2, KHDRBS3, MYOT, IL36B, IL13RA2, CD274, TSPAN1, DUSP10, KCNG1, CYP26B1, PADI2, NOVA2, MPZL3, TNFRSF1B, VGF, VRK1, PCSK2, CCL7, COX4I2, SELENOP, SLC34A3, GPR35, CHAC1, KRT86, LRFN5, ADD2, INHBA, HSPA2, TINAGL1, MUC15, SPIB, AMIGO2, MALL, SLC2A3, MGLL, BUB1B, UBE2T, RUNX3, VAMP5, KCNK7, DLC1, CCDC80, PEG10, CD3D, MLLT11, ALOX12, RNF39, SEMA3G, KIF20A, LCE3A, ANXA9, ST6GALNAC1, SCG5, FGFR1, CCN4, OIT3, TFRC, TRPV3, AVPR1A, TNFSF9, LIMS2, COL14A1, CDA, SPRR2F, CDKN2A, BHLHE22, CSTA, IGF2BP3, MCTP1, PI3, CDCA8, FOXF2, EMCN, CHAF1A, TMEM176B, ADAM28, JCHAIN, NCAM2, NNMT, MYL9, CST1, ADGRF5, LHFPL6, SAMSN1, SSTR2, MPZ, CLDN10, INSIG1, EMP3, CCL4, ST3GAL5, MCM5, FAH, SERPINB2, JAG1, UGCG, ODAM, IFI44L, ANGPT2, OLFML3, GEM, UHRF1, LAMA4, B4GALNT2, CYBB, C1R, TK1, ERO1A, CFAP251, DNASE1L2, GRHL3, HBB, KRT3, IFITM2, RRM2, SRGN, NTNG1, TMEM119, COL7A1, HBEGF, GJA4, SERPINB4, KRT13, SERPINB1, DENND11, CRISPLD2, MUC16, FGF1, PLK1, PLK2, ALCAM, ADAP2, TMEM154, BCAS1, CST4, ABCA12, ATP6V1C2, RGS3, SAT1, ZNF750, MDK, TPSB2, CD52, CXCL10, CSF1R, RMND5A, SPC25, RAB32, ARHGEF39, KCNJ6, CITED2, KLK5, RFX8, CPVL, MMP14, LMNB1, AVPI1, LGALS7B, COL6A1, TIMP1, SPP1, KRABD1, OLFML2B, NMU, SLC40A1, FOXC1, PPP1R1C, FOXQ1, ANGPTL1, RARRES1, NR4A3, BCAT1, CALCRL, HES4, PSG2, CXCR4, SPRR1B, FUT3, ESCO2, PCDH17, H2AX, PEG3, MT1G, MKI67, CTSW, LCE1C, DES, CNN1, MT1X, SMIM5, DNMT1, MEF2C, LCE1E, RGS5, ALPL, MT-ND6, DUSP1, SGO2, CALB1, C5AR2, TNFSF10, CTSC, TSLP, TP53INP2, HMOX1, CEP55, GNG11, HLA-DPB1, NT5E, ADAMTS20, KRTDAP, LOX, IRF6, SERPINI1, PDE4B, VIM, ABI3BP, DAPP1, NR4A2, A2ML1, CCR7, ESM1, CH25H, RHOJ, PRSS3, FSTL1, HPGD, ACAN, PRELP, SNCG, HLA-DQA2, DGAT2, MYADM, NDRG1, ITGAX, DDR2, KIF14, TOP2A, ATP13A4, DUOXA2, RBP7, SULT2B1, FAM167B, GMPR, NTRK1, HPGDS, TRPA1, C21orf58, CDH19, SLC15A1, HMGA1, LIF, PADI1, LGALS2, ERRFI1, CD3E, CLCA4, PENK, PTPRN, ARG1, SLIT3, MCM10, PLCG2, PMP2, TUBA1A, IGFL1, STMN1, CAST, CHST2, VSIG8, ADGRL4, ASPRV1, NGB, AGR2, CD70, YOD1, IGFN1, PRRX2, LCN2, MAL, PLAUR, SCN7A, ETV1, LMO2, TWIST1, THY1, CDH6, ABCG1, MT1E, ELOVL4, CREB3L1, EDN2, ADM, C1orf115, S1PR1, HTRA3, SMC4, ANGPTL7, KLK4, FANCI, DST, KRT4, ITGA2, PAPPA2, FERMT1, POLR2J3, SPRR2B, HTN1, GMFG, PDZRN4, GPRIN3, LCE1B, GJA5, CLEC5A, GADD45A, OCLN, SFRP5, RTKN2, CCNF, TIMP2, TNFSF14, CXCL2, RDH10, RNF223, ITGB7, LY6K, DIO2, PRSS27, CXCL13, CYSRT1, DNAJB4, SLC27A6, MMP7, DSC1, LSAMP, C1orf162, SH2D1A, NCAPD3, ACTA2, COL15A1, LMCD1, PRSS23, KRTAP3-1, PTGS2, ISG15, SOD3, DACT2, PCK1, NFKBIA, SH3GL3, CEMIP, CADPS, PTK2, KCTD11, BTG2, MXD1, KIF2C, TSPAN8, CIT, IFI6, EDNRA, CPA4, FRZB, IL11, ANTXR2, IL1RN, CYP4F3, CXCR6, ABCC9, CLDN17, RGS16, GLTP, MYCT1, COL28A1, TNFRSF11B, MCM3, PTX3, PLIN2, DCLK1, SYTL2, CHST1, SGCD, CLDN5, IGFBP4, PDPN, ID4, KLHL24, LCE2B, MROH8, NEDD9, ARL6IP1, SPINK1, RACGAP1, SPARCL1, FBN1, GLIPR1, ODC1, TPPP3, ARC, WFDC2, F3, COL17A1, SKIL, SPINK5, CKS1B, MYCN, NDRG2, HLA-DQA1, MELK, IGSF10, PLPP4, FKBP10, RCAN1, KRT79, LAPTM5, XCL1, PRR9, CCNB1, PCOLCE, FCER1A, CAPN14, TM4SF18, C2CD4B, BST2, ANGPTL2, CRIP1, FAM110D, S100A8, SLC26A2, PIMREG, BMP4, SUGCT, AMTN, SLC5A3, TNFSF15, CCND2, CRISP3, TACC3, PDZK1IP1, CD93, HRNR, FABP7, FLG, LST1, LRATD1, CARD18, CTNNAL1, DTL, CD177, S100A9, CYP4B1, EMP1, ODAPH, SPOCK1, PODXL, TMPRSS11D, C5AR1, TIPE1, AZGP1, MEDAG, SGCA, ECSCR, ITGB8, CDK1, ANXA3, PLN, NTM, NRP1, CCL13, F13A1, NKAIN3, CCNB2, DKK1, RAI14, POU2F2, PRND, CEACAM1, ICAM2, OASL, WFDC12, ARRDC4, H2AC20, PITX2, CLIC2, HMGB2, CLDN14, COL8A1, AURKA, SPARC, PAMR1, PLPPR4, SYNPO2, THBD, HBA1, CXCR3, KRTAP2-3, GPAT3, AQP5, PLEK, PTPRK, ITGB4, POF1B, TNMD, TMEM176A, CCL18, DNAJB1, PLSCR1, LURAP1L, PCLAF, KRT10, SLCO2A1, SPRR4, ATAD2, TSPYL2, IL1R2, IL36G, HSD17B2, ITIH5, IRX4, PKMYT1, DAPK1, ATP6V0A4, ERMN, C6orf132, SNAI1, MAFA, NETO1, IFI27, ALDH1A1, CLU, RAMP3, CXCL8, XKR4, GYPC, PYDC1, DCBLD1, CENPM, SLC39A14, RASD1, IL3RA, GZMH, CDC6, RCAN2, IL17RB, IFI30, CD55, SPRR2E, CDH2, TNFRSF10D, PMP22, ID3, SPINK9, UBE2C, CD34, PASK, PTGER3, ANGPTL4, TEK, OCA2, PIK3R3, FGF2, BIRC5, ARHGDIB, KCNE3, WDR76, SOX11, AGTR1, LCE2A, ECM1, NCAPH, PLAU, IGFL2, RGS2, VCAM1, DRD5, COL6A3, LCE2C, LCE5A, CHRD, MYH14, MFAP4, CYP1A2, IL1A, GAST, TWIST2, CDH11, NRARP, ECEL1, SCEL, TAMALIN, RPTN, TPX2, SMYD3, ADAM19, GUCY1A2, RSAD2, FHL1, SLCO2B1, HS3ST6, PREX1, PTPRM, CSRP2, GJC3, CXCL12, MMP2, ORC6, MYEOV, CDCA7, PRDM1, GZMB, NMB, TNFAIP3, CIP2A, CDH13, CPEB4, LCP1, S100B, SIX1, VEPH1, THBS2, LAMP5, HSPA1A, CCL27, PPBP, CD83, SPRR2D, TNFRSF9, KLK7, BIRC3, CP, IL7R, SLC16A6, MME, TMPRSS11B, DSG3, FAM25A, JAM2, CXCL9, PHACTR1, AADACL2, NR1D1, ID1, ITGBL1, ALOX5AP, LRTM3, LRAT, CHI3L1, NCMAP, SFRP2, NEK2, GIMAP1, TMPRSS11F, GPR84, PDE10A, CCL19, DUOX2, TNNT2, CAV1, MMRN2, DHRS2, GSTA1, CDH3, S100A4, ITGB6, C1orf74, CD37, CWH43, PSCA, MCAM, SCARA5, SLC20A1, CMKLR1, BBOX1, GCNT3, CD36, ADAMTS9, TMC1, COLEC12, ENC1, TNFRSF4, SMPD3, PGM2L1, PAPPA, GDPD3, B3GNT3, GUCY1A1, DKK4, SULT1E1, SMOC1, FST, CENPA, CST7, KRT6C, CTH, NRP2, CYGB, ATAD5, SPRY1, SLN
Column: 18_2022_4183_MOESM6_ESM.xlsx-P4_vs_P4switch-DEGs_P4_organoids_versus_P4-switch_organoids
Caption: Supplementary file6 (XLSX 151 KB)

Genes (1725): CYP24A1, MYBL2, CXCL6, LYPD3, CKB, C1S, ODC1, DMKN, PKIB, MYADM, RAMP2, GFRA3, PDZK1IP1, ORC6, COXFA4L2, KLK5, MMP9, PRDM1, MYCT1, MT1X, CYP1A1, SDS, EGR3, SLAMF1, BDNF, ENPP1, AURKA, FCER1G, CNIH3, S100A12, THBS4, CPM, FAM110D, COL1A1, CARD18, TSPAN8, DAPL1, KLF6, FAH, RERGL, GJC3, CDA, ST6GALNAC3, NNMT, CTSW, AGT, GLRX, MCM3, CHN1, CYP26B1, KIF11, TFAP2B, GAD2, SPTSSB, KRT16, ACAN, SPRR2A, TGFBR2, RGS18, CITED4, PLPP2, IFNG, DNAJB4, CRTAM, SPON2, MEF2C, PEG10, ABCA12, SLC16A3, BIRC3, MAB21L4, HLA-B, MEGF10, LGALS2, TNFAIP3, A2ML1, ADAMTSL2, JCHAIN, RCN3, EREG, TMEM255B, FCGR2A, B3GNT3, BLM, TBX2, AGPAT4, NR2F1, COL1A2, CDKN1C, TENT5B, FANCI, CORO2B, MARCHF1, SAA1, SLC2A1, PPL, IGSF6, TMPRSS11A, COL10A1, FCRL5, SPANXB1, TIMP1, PRR11, CDC20, CNFN, CLEC5A, EGFL7, DEGS2, DIO3, HMCN1, HSPA6, TNXB, CCL11, SGK1, BGN, IGFBP7, MPZ, ARHGAP18, SOD2, NSG1, DUSP10, MMP12, CCND2, AVPR1A, NT5E, SORBS2, RNASE6, CDCA2, PTPRN, WNT10A, ABCA8, SOSTDC1, CA2, TRAF1, RBP1, KLK4, TNN, ODAPH, TIMP2, MAFF, FBXO5, HHEX, PRSS23, SOCS3, PDE4B, UHRF1, FOXQ1, SH2D1A, ARC, ITGA3, CD300E, DACT2, CCL17, IGFBP4, ECM1, LIMS2, TAMALIN, CXCL13, VWF, HES5, ITIH5, DCN, MCM7, MAB21L2, PIEZO2, NCAPH, PLXND1, MYH11, ODAM, BCAS1, TGM2, DSEL, SCIN, MAFA, SULT2B1, LURAP1L, SSPN, ZNF385D, DSC2, ALDH3B2, GLIPR1, PID1, TNFRSF11B, ABCC3, MELK, IRX1, INSIG1, MKX, ITGBL1, SDC2, MS4A6A, NLRP3, PLCXD3, NRN1, CENPA, S100A8, NETO1, CDC6, COMP, PLK2, BST2, GPSM2, CHL1, ANKRD37, ME1, CXCL2, LIF, HLA-DPB1, LAMA4, CD14, HLA-DRA, ANLN, CPXM1, ID4, CD83, CD24, HS3ST2, SLC26A9, JAM2, ITPKA, STMN4, CYP1B1, FBN1, KLRD1, CCNA1, KIF22, SEMA7A, SLC20A1, SPAG5, ABLIM1, MCAM, EDNRB, SELENOP, PCK1, CD55, TNFRSF10D, TRIB1, MAL, GPAT3, KNL1, PLIN2, CTSS, NMU, DES, RHOJ, FLT4, PPP1R14A, KLK10, CLDN1, SERPINB11, AEBP1, GNG11, ITGB2, SFRP2, PLA2G4E, BTG2, GDA, NCAPD3, CENPM, ADAM12, LDB2, SACK1A, TMPRSS11F, SLITRK6, H4C8, TNFAIP2, CREM, BICC1, DUSP4, PDE10A, CXCL17, FCGR2B, ARHGAP6, HCST, STC2, IGF2BP3, PODXL, UCP2, S1PR3, GATA2, FAM3B, PLP1, TWIST2, LRRC15, NID1, C11orf96, FBLN1, TM4SF1, DOK2, GGT5, SIGLEC10, SNCA, KRT4, GPX3, CDCA8, ANGPTL2, HLA-DPA1, HAS1, MMRN2, KRT10, ELN, SDCBP2, NFATC2, G0S2, NAV3, ESCO2, HES4, CD36, OLFML3, SERPINA1, PRKG1, TPPP3, MT1M, CXCL5, TWIST1, TAGLN3, DTL, LSAMP, ANXA1, ALKAL2, NCAPG, DPT, FOXS1, HBEGF, KIF14, FBLN5, PENK, TMPO, ARL6IP1, TP53AIP1, RND1, LUM, DNAJC9, IFI30, SMOC1, CABS1, TXNRD1, H2AC6, NCAPD2, BHLHE22, PHACTR1, RPL39L, DIPK2B, KPNA2, CD48, EMCN, GJB4, KCNH1, PLAUR, CXCL11, POSTN, ITGB8, S100A1, VEPH1, P2RY6, SVEP1, ASPN, STRA6, VCAM1, NDRG1, H2AC12, TMPRSS11D, KRTAP3-1, MGLL, SAA4, CD93, EPHB1, LHFPL6, LIPH, LTB, CAVIN2, WDR76, PNOC, MT2A, GJB6, XAF1, VIM, BCL2A1, SERPINB4, GUCY1A2, RHBDL2, ACTA2, SLC7A2, PCDH11X, SLC6A14, MYH14, TMPRSS2, ETV1, PRXL2A, TLL1, ADM5, PCP4, ADRA2A, HTRA3, ELF3, MXRA5, SHANK3, KNSTRN, COL4A1, C5AR2, ZNF750, TUBA1B, KRT6B, SNCAIP, ARHGAP22, SPINK5, CLCA4, PLCB1, CFAP251, KRTAP1-5, PIMREG, ARID5A, COL5A1, GSDMA, TCN1, ATP12A, S1PR1, SERPINB2, APLNR, POU2F2, DLK1, MCM6, ABCC9, PDPN, TXNIP, CD74, SPARC, CSTB, NPPC, AOC3, ALKAL1, PRSS35, CPE, GZMB, CLU, SOST, CREG2, FAM43A, HPN, PIF1, ZNF521, IL23A, CCK, ENG, CILP, CAPNS2, CD53, CNGB1, XRCC2, CCL22, DDR2, CXCR4, NPR1, FAM111B, CD7, ID2, RGS5, FSTL1, WFDC2, RCAN1, SSTR2, KRT6C, PCDH12, ETV4, ITGAX, TMSB15A, CCL4, TNFSF14, TNFSF10, SPRY4, DNAJB1, DDIT4L, MACC1, CRABP1, GPR35, KIFC1, CBLN4, CD8A, GSTA1, TMEM178A, VMO1, MAP1A, ASPM, LST1, HS6ST3, SLC5A1, NOTCH4, LGALS1, S100A7, GYPC, C1QTNF3, TNNC2, FZD4, FLNC, TMEM40, TNFSF15, ICAM1, SNAI1, MAB21L1, SVOPL, RACGAP1, C1orf56, ARHGDIB, SCUBE3, VRK1, CTSK, RAB3C, TM4SF18, SGCD, KRT80, SPRR2F, SKIL, NFKBIA, MME, SEMA3C, DCT, BMERB1, KREMEN2, CXCL9, ADAMTS2, SLC7A8, CXCL12, CDH2, LY6H, CITED2, FST, TFPI, WFDC12, TFPI2, LYNX1-SLURP2, RAET1G, KRT1, LRP1, SLCO2B1, KCNK5, SLC16A10, MEDAG, F2RL3, DKK2, TUBA1C, H4C3, CD86, SERPINE2, EPGN, FABP3, FAM25A, STATH, CLGN, CXCR6, RARRES2, CXCL10, TMEM176A, HOXB2, FCGR1A, CCL26, GALNT9, ACKR4, SEMA6B, NTM, RRM1, CDCA3, AMTN, CCND1, FCN3, UBE2C, TNFRSF4, SLC7A11, TGM3, CSMD1, HTN1, COL8A1, SMC1A, CALCB, TMEM204, CA9, IRF1, RGCC, PDGFB, FLG2, CRABP2, GPR183, H2AC20, AKR1C1, EMP1, GPX2, GBP6, IFI6, SH3KBP1, CEMIP, CNMD, COL15A1, RRM2, CWH43, MT-ND6, ERG, FILIP1L, ASF1B, NID2, SPDL1, IL1R2, HEPHL1, HEG1, SULF1, ADGRL4, GINS2, NEFM, BMP2, RGS3, CNTRL, INHBA, CYP1A2, KRT13, SHE, CNKSR3, CADPS, FCN1, SPRR3, COXFA4L3, DLL4, CTNNAL1, SACK1D, IGFL4, LOXL1, SPRR1A, AHNAK2, ESM1, LMOD1, MMP19, SLURP1, HMMR, GPC3, KLK7, GADD45G, MFAP5, ANGPTL4, CKAP2L, TUBA1A, PRR9, CIDEA, MGP, MYOT, SPON1, HECW2, CBLN2, IL17A, ALOX5AP, DIAPH3, EGR4, LAMP5, CIT, SLC14A1, LY6D, CAPN14, IRX4, HLA-DRB1, CDH1, CENPF, DIO2, LGR5, LEPR, REL, IL17B, TUBB, VEGFD, FBLN2, SIX1, PADI1, PCLAF, MS4A2, DERL3, GIMAP4, ITGA2, HLA-DQB1, MSLN, EPHX3, LRTM3, IL11, RAMP1, SLC7A5, CLDN19, RFC4, MMP10, CPVL, KLF2, RUNX3, SHD, SPHK1, SPC25, ITGA8, SYTL2, HMGA1, IGFL1, PTPRM, TNFRSF1B, CYYR1, CALCRL, DUSP2, CTSV, GASK1B, ARHGEF39, KDM6B, CCDC80, LCE3D, KLRC2, HLA-DQA1, H1-2, PLVAP, TGM1, COL7A1, JAML, TCHH, ANPEP, CCL8, NCMAP, PRSS3, SDR16C5, PPP1R3C, PDK4, KIF2C, LMTK3, DPEP1, KLRB1, ROBO4, HELLS, FAM107A, OASL, DSG3, PMEPA1, EPPK1, CR2, IL1RN, LCP2, HLA-DMA, PGF, CLNK, MALL, BTNL9, S100P, CLMP, TOP2A, CYSRT1, FGF1, CXCL1, EDNRA, PELI1, PRSS27, PTTG1, ABL2, COL11A1, NCF2, GPR84, TUBB4B, S100A9, ECT2, FGF5, B4GALNT2, SAT1, CALB1, PIK3R3, SEMA3G, AQP1, GPRC5A, SOX18, PHLDA2, PPBP, HEY1, DCSTAMP, OCLN, GRP, DHFR, COL12A1, LRRC17, FOXC2, LPL, LRRC75A, MAL2, IL33R, KRT3, COX7A1, ELK3, IFIT2, STAB1, PECAM1, H2AX, FGFR1, SPINK6, ECEL1, ZWINT, GJA4, SLC4A4, CALB2, TGFBR3, C19orf33, MAD2L1, RAD51AP1, CHRNA1, H1-5, AURKB, HAPLN1, MAP3K7CL, MDK, HOXD9, GALNT6, GMFG, TPX2, SLC6A15, UPP1, CLDN4, OMD, CDCA7, ARHGAP15, ACE, EHF, THSD7A, TRPM1, PDLIM3, DLL1, SCARF1, ADAMTS4, ACP5, TBX3, CRCT1, FMOD, IRF4, NRG3, ZBTB20, SORCS1, HOXD8, RBFOX1, IRAG2, CFH, KCNC2, GPRIN3, RBP7, DEPDC1, SERPING1, NPTX2, GLDN, PEG3, KLK8, FILIP1, OLR1, CRYGS, ADAMTS5, GLTP, HSPB8, CCL3, C1orf162, BRCA2, LMO2, ECRG4, FMO2, GUCY1A1, IL24, ACKR3, ICAM2, STX11, ID1, COL2A1, CXCL8, NDC80, CD37, SRGN, GALNT5, IFITM2, INHBB, A2M, KCNN4, MSX2, KRT2, NOS2, DCLK1, FEZ1, MND1, YPEL2, MLIP, SNCG, ACSL4, MT1E, RDH12, TMEM184A, SEPTIN4, DRC10, MYL9, SPRR2D, CORIN, CMKLR1, C5orf46, LAMA3, ARHGAP11A, LMO7, CSF2, LRFN5, OVOL1, TNFRSF9, CREB5, CD34, FGFBP1, RGS4, ALOX12B, KRT17, TNF, PI3, MFAP4, SCEL, TSC22D3, UCP1, SQSTM1, HS3ST1, SPANXN5, GMPR, HBB, PRX, ATAD2, TCEAL7, S100A4, SLITRK4, HSPA1B, KPRP, CHRNA7, TMCC3, VSIG10L, ALPL, COLEC12, SLN, CD3D, HIGD1B, GCHFR, FUT7, BARD1, ALOX15B, CAMP, THSD4, CST1, KLK12, DAB2, PLAC9, AKAP12, KCNAB1, NUAK1, MFAP2, DEPP1, CALML3, PMP22, SMOC2, CCL19, IL6, EVPL, PCDH10, IL18, THBS2, NRXN1, RNF39, LEMD1, SPOCK1, ISG15, FBN2, SHCBP1, TYMP, CCN1, CCPG1, ANXA3, PMP2, HERPUD1, KIRREL3, ELMOD1, CEBPA, MMP1, FGF7, MUC6, MOXD1, LRATD1, MYH15, MT3, CSF1R, UCHL1, GPR132, HSD11B1, TMEM45A, XKR4, IGFL2, IRF8, SGO2, VCAN, FAM20A, PLAT, RUNX2, KLF9, RAB11FIP1, GPR65, TINAGL1, RAET1L, TFCP2L1, VSIG4, CLDN11, NEK2, NR4A2, MIS18BP1, FAT3, C1orf115, CDH6, MMP23B, SLPI, SPRR1B, PTHLH, MRC1, SMC4, PROM1, CD40LG, NBL1, HLA-DRB5, MMP13, COL17A1, CRNN, INCENP, SCARA5, CCR6, GATA3, NCAM1, PAMR1, TMEM233, GDPD3, MCM4, ST3GAL5, RPTN, ICOS, ACP4, KRT15, ADAMTS6, DGAT2, FMO3, CENPE, NRP2, KRT19, NUSAP1, EFHD1, FGL2, TSPYL2, GREM2, DKK1, SERPINI1, CREB3L1, LYPD2, PITX2, PRELP, CXCR3, OLFML2B, RHOH, CD79B, GTSE1, HYLS1, RNF223, CENPW, MUC15, NCCRP1, SPNS2, CADM3, C1QL1, IGFN1, C7, SLC40A1, VWA1, HCAR2, COL28A1, ITGA6, BARX1, CSGALNACT1, MMP11, SOX11, PSRC1, HDC, HES2, FLRT3, CD69, DEK, SERPINB7, SPRY1, CCR2, COL5A2, FOXM1, SLC9B2, FABP5, CCDC18, F13A1, TMEM45B, PDGFA, RORB, NUF2, SFRP1, H1-1, WEE1, KIF4A, ALOXE3, LAMB3, TREM1, THY1, CLEC2B, SPINK7, FGD5, SPRR4, HAS2, PTGS2, CBR1, MT1A, CCR1, DLGAP5, CNN1, TCEAL2, SPOCK2, KIF23, TAGAP, ATG9B, CKS1B, SEMA3D, MMP3, PLAU, EDN2, FLG, FRZB, HAP1, SERPINB1, SMC2, RPS4Y1, IL33, CRTAC1, CCR7, ANKRD28, HMGB2, SLC16A6, S100A7A, COL6A3, FOXC1, CDT1, CCNB1, NOG, MX2, PASK, CFD, DNAAF1, BAALC, PDZRN4, TEX15, HOPX, CYP4B1, PLPPR4, RSPO3, GPNMB, EBF1, CDKN3, DSP, COL6A5, SCD, CD52, C3AR1, DLC1, IL36RN, MAP1B, PTGDS, CRIP1, ADAMTS18, EPS8L1, LAMC2, CCNF, HSPG2, DKK4, SASS6, ACTG2, SSUH2, CEMIP2, THBD, C6orf15, KCNE3, NRARP, CACNG2, STOM, SELE, TK1, PKMYT1, KRT7, CDK1, OCA2, CD3E, MKI67, CXCL14, SOX9, ZEB1, LCE3E, CEACAM5, DNASE1L3, TCIM, CH25H, JAG2, FEN1, COL6A1, ESAM, ALDH1A3, SYT1, NEFH, BSPRY, SDC4, COL14A1, GZMA, THAP2, TAGLN, FDCSP, SAPCD2, RGS2, FXYD1, ISG20, FADS1, KDR, HLA-DMB, RAB32, TMPRSS11B, KCTD4, HMOX1, ADAM8, PDGFRB, HBA2, PALMD, EXPH5, HS3ST6, PRSS22, VGF, TMT1B, PTPRB, PLK1, HSPA1A, ALPK2, INMT, ADAMTS3, MMP2, OSM, UBE2S, GPAT2, CCNE2, CEACAM1, MXRA8, CFAP97D1, NTNG1, APOE, CLIC3, SFRP4, KLRC1, DSC1, AKR1B10, CX3CR1, IGFBP5, KIF20B, SPRR2G, SFTA2, ANKRD35, CD79A, EFEMP2, C2CD4B, BAMBI, INS, UAP1, SERPINF1, PTGFR, CSTA, MSX1, ICAM4, ATAD5, ITGA10, MXD3, LTBP2, DIRAS3, PAQR5, NEFL, SOX21, TAC1, RELN, SPIB, ERRFI1, CCL27, GALNT15, SLCO2A1, ADAMTS1, CIP2A, CCNB2, RGS1, PREX2, PBK, CD84, PCDH17, GRHL1, TUBB2A, GLIS3, CLDN5, LIFR, CLDN7, IL7R, HAVCR2, HSPB6, F3, FABP4, BMP4, GDF15, LRRC10B, LRRC4C, CYP4F22, SPRR2E, KIF20A, CTHRC1, OLAH, CCL3L1, IGFBP2, CLIC2, H1-3, CDC45, CLDN6, IL3RA, LBH, OLFML2A, MECOM, IFIT1, IL36G, NRG1, PCSK2, ARHGAP29, MCM10, SGCG, AQP3, CYBB, EDN1, KIF15, COL4A2, SUGCT, IVL, SFRP5, CDH11, VSIG8, SLC39A6, ADAP2, BIRC5, DNMT1, DUOXA1, ZNF331, TYMS, LGR6, STMN2, INSR, KRTDAP, CKS2, GLUL, CSF3, TACSTD2, SYNPO2, SMIM5, PROX1, CDKN2B, PCOLCE, PDE2A, NECTIN4, MRGPRX3, NCAM2, GPR15LG, MUC21, PREX1, CDCA5, PERP, FGF2, TMEM119, PLN, SERPINB3, WFDC5, NMB, MYLK, APLN, SLC2A3, COX4I2, ANGPT2, MROH8, NTRK2, DST, ANGPTL1, CCDC102B, LYZ, B4GALNT3, BUB1, ENPP2, H3C2, PDE11A, PXDNL, HPGD, IQGAP2, VAMP5, SERPINE1, GIMAP1, GADD45B, CENPU, AIF1, IFI27, FN1, EMILIN1, PKP1, BUB1B, ZBED2, DDIT4, PTX3, DUOXA2, MAP2, CRYAB, IGFL3, KRT8, TRPA1, ZEB2, FAP, ABCB1, STAP1, IL20, FAM3D, IFIT3, IGFBP6, KRT76, KYNU, FAM167B, CPXM2, OGN, TCF4, TXN, AKR1C2, SLIT3, STEAP4, OSGIN1, JCAD, HGF, MCM5, FLI1, CDH5, AZGP1, CCL20, TMEM154, GK, LTC4S, SMPD3, CCN2, NRP1, IFFO2, NDRG2, BRCA1, ADGRF5, PTPRC, HSPA2, WNT4, DTYMK, RBP4, CST7, KRTAP2-3, CHI3L1, ANGPTL7, KCNE4, DSG1, EGFL6, RBBP8, PTPRZ1, E2F7, PDGFRA, TLR2, SLC16A9, CDC25B, CLEC4A, HCAR3, KLK11, LCP1, KRT81, MYRIP, RGS16, LGALS7, SPESP1, CALML5, MARCO, S100B, IL10, MMP14, SCG2, NR4A3, DUSP6, LSP1, RSAD2, TROAP, RNASE1, CEACAM6, KRT79, TYROBP, SLC39A8, RAB3B, PCNA, IL32, DHRS2, FNDC1, PTP4A3, TEK, MSH6, TNFRSF17, IL1B, MS4A7, BCL6B, CAV1, C21orf58, TMPRSS11E, LMNB1, CCL4L2, RFC3, GRIK1, SLC38A11, FLT1, ITGA1, COL3A1, FOXF2, NHERF2, ITM2A, SHROOM4, KRT75, ASS1, C3, IGSF10, MX1, HMGB3, OLFM1, PDGFRL, FBXO32, CLDN10, GAS2L3, MOCOS, TGFBI, DLX5, APOBEC3A, AREG, EVI2B, IGFBP3, GNLY, NTRK1, SYNE1, SLC3A2, SPP1, SLC27A6, PRRX2, SAA2, DEPDC1B, CSF2RA, PRRX1, NES, GALR1, ADM, RASGRP3, IFI44L, THBS1, COL5A3, ABI3BP, ALDH3A1, BEX1, NOSTRIN, PTN, NOVA2, PLCG2, CCL7, KRT23, APOLD1, RSPO2, PDGFD, NEDD9, RARRES1, BBOX1, MCF2L, WIF1, FCER1A, CLSPN, KRT78, PCDH8, TUBB2B, PAPPA2, SLC34A3, KCNJ8, ALDH1A1, CLDN17, CD2, FKBP10, IL10RA, PSORS1C2, CYGB, FETUB, TIMP3, KRT6A, LAPTM5, CD3G, SBSN, MIA, SERPINB13, CACNG8, TIPE1, DEFB1, LGALSL, H1-4, CRISPLD2, PSG4, IL13RA2, CKAP2, NALF1, KCTD12, RFX8, FHL5, MCTP1, DACH1, HSD17B2, TMEM215, ECSCR, GEM, SLA, PLPP3, KCNN3, ITGB4, CHST2, CD177, LCN2, RDH8, LRRN3, FYB1, CD200, CHST1, C1R, H2AC16, RHOV, KRABD1, LMCD1, TTK, IL1A, MT1G, ADAMTSL4, LGALS7B, RASD1, ETS1, SOD3, GDNF, KCNK7, MUCL1, DUOX2, CEP55, MGAT4C, PGLYRP4, WFDC1, ZFAND2A, KRT86, TMEM158, CCL2, TMEM176B, KLK6, CCN4, SPARCL1, SAMSN1, NEXN, CDC25C, MGST1, EDIL3, RRAD, CST6, APOC1, KIF18A, GPM6B, TNNT2, PCDH9, CPA4, ABCG2, CYTL1, ANXA9, CCNA2, IGF1, SERPINB9, ALDH1A2, PLEK, CDSN, ADAMTS9, CAMK2N1, KANK3, SEMA5A, TACC3, NR2F2, COPZ2, LGALS3, NUPR1, CXCL3, GAST, DYSF, THEM5, HJURP, IRAG1, RNASE7, MZB1, CTSC, GIMAP7, COL6A2, APOD, RHCG, SGO1, UBE2T, TNFAIP6, CCL21, METRNL, CP, TNC, DBF4, PRC1, COL8A2, ENTPD3, CCL5, HBA1, PSCA, LOX, STMN1, PADI2, PYDC1, TUBA4A, RCAN2, SPI1, C5AR1, DIPK1C, GMNN, POLR2J3, CYTIP, CHAF1A, CENPK, CCN5, STC1, POLQ
Column: 18_2022_4183_MOESM3_ESM.xlsx-ERM_vs_P4-DEGs_ERM_versus_P4_organoids
Caption: Supplementary file3 (XLSX 147 KB)

Paper: PMC8881251 (part 2 of 2)
